Paper: PMC4412034
Source: Rummagene, which extracts columns of genes from supplementary tables. Genes are given as human symbols even where the study used another organism, and not in the table's order.

Column: 13045_2015_138_MOESM3_ESM.doc-0-Gene
Genes (14): BCL11B CREBBP DNMT3A EZH2 FBXW7 JAK1 JAK3 NOTCH1 NRAS PHF6 PIK3CA PTEN SETD2 TCF3
